Paper: PMC3507821
Gene lists read by software from the paper's tables and supplementary files (Rummagene). Names were converted to human gene symbols, whatever the organism studied; row order is not kept.

Column: pone.0050548.s003.xls-Ark1-Gene_Symbol
Caption: A list of all targets in the library can be found under supplementary materials (**Table S1**)  Statistical analyses of the siRNA screens. P-values of the three individual screens combined to a common p-value based on Fisher’s probability test for all library targets.(XLS)  Click here for additional data file
Genes (470): AGTR1, AGTR2, AMFR, ANAPC11, ANKIB1, ANKRD9, ARIH1, ARIH2, ASB1, ASB10, ASB11, ASB12, ASB13, ASB14, ASB15, ASB16, ASB17, ASB18, ASB2, ASB3, ASB4, ASB5, ASB6, ASB7, ASB8, ASB9, ATXN3, ATXN3L, BAP1, BARD1, BAZ1A, BAZ1B, BDKRB1, BDKRB2, BFAR, BIRC2, BIRC3, BIRC7, BMI1, BRAP, BRCA1, BRCC3, BTRC, CAND1, CAND2, CBL, CBLB, CBLL1, CCNF, CGRRF1, CHD3, CHD4, CHD5, CHFR, CISH, CNOT4, COP1, COPS5, COPS6, CUL1, CUL2, CUL3, CUL4A, CUL4B, CUL5, CUL7, CYLD, DPF1, DPF2, DTX1, DTX2, DTX3, DTX3L, DTX4, DZIP3, EIF3F, EIF3H, FBH1, FBXL12, FBXL13, FBXL14, FBXL16, FBXL17, FBXL18, FBXL2, FBXL20, FBXL3, FBXL4, FBXL5, FBXL6, FBXL7, FBXL8, FBXO10, FBXO11, FBXO15, FBXO16, FBXO17, FBXO2, FBXO21, FBXO22, FBXO24, FBXO25, FBXO27, FBXO28, FBXO3, FBXO30, FBXO31, FBXO32, FBXO33, FBXO34, FBXO36, FBXO38, FBXO39, FBXO4, FBXO40, FBXO41, FBXO42, FBXO43, FBXO44, FBXO45, FBXO47, FBXO5, FBXO6, FBXO7, FBXO8, FBXO9, FBXW10, FBXW11, FBXW12, FBXW2, FBXW4, FBXW5, FBXW7, FBXW8, FBXW9, G2E3, GSE1, HACE1, HECTD1, HECTD2, HECW1, HECW2, HERC1, HERC2, HERC3, HERC4, HERC5, HERC6, HLTF, HUWE1, IRF9, JOSD2, KAT6A, KDM2A, KDM2B, KMT2C, LMO7, LNX1, LNX2, LONRF3, LRSAM1, LTN1, MAP3K1, MARCHF4, MARCHF5, MARCHF6, MARCHF7, MDM2, MDM4, MEX3B, MEX3C, MEX3D, MGRN1, MIB1, MICAL1, MID1, MID2, MKRN1, MKRN2, MKRN3, MNAT1, MYCBP2, MYLIP, MYSM1, NDFIP1, NDFIP2, NEDD4, NEDD4L, NEURL1, NFX1, NFXL1, NHLRC1, NSD2, NSD3, OBI1, OTUB1, OTUB2, OTUD1, OTUD4, OTUD6B, OTUD7A, OTUD7B, PAN2, PCGF1, PCGF2, PCGF5, PCGF6, PDZRN3, PDZRN4, PEX10, PEX12, PEX2, PHF2, PHF21A, PHF7, PHF8, PIAS1, PIAS2, PIAS3, PIAS4, PJA1, PJA2, PML, PRPF19, PRPF8, PSMD14, PSMD7, RAD18, RAG1, RAPSN, RBBP6, RBCK1, RBX1, RC3H1, RC3H2, RCHY1, RFPL1, RFPL2, RFPL3, RING1, RLIM, RNF10, RNF103, RNF11, RNF111, RNF112, RNF113B, RNF114, RNF115, RNF121, RNF122, RNF123, RNF125, RNF126, RNF128, RNF13, RNF130, RNF133, RNF135, RNF138, RNF139, RNF14, RNF141, RNF144A, RNF146, RNF148, RNF149, RNF150, RNF152, RNF157, RNF166, RNF167, RNF169, RNF17, RNF187, RNF19A, RNF2, RNF20, RNF213, RNF217, RNF24, RNF25, RNF26, RNF32, RNF34, RNF38, RNF39, RNF4, RNF40, RNF41, RNF44, RNF5, RNF6, RNF7, RNF8, RUFY1, SAE1, SENP1, SENP2, SENP3, SENP5, SENP6, SENP8, SH3RF1, SH3RF2, SHPRH, SIAH1, SIAH2, SKP1, SKP2, SMURF2, SOCS1, SOCS2, SOCS3, SOCS4, SOCS5, SOCS6, SOCS7, SPSB2, SPSB3, SPSB4, STAMBP, STAMBPL1, STUB1, SUGT1, SUMO1, SUMO2, SUMO3, SUMO4, SYVN1, TNFAIP3, TOPORS, TRAF2, TRAF3, TRAF4, TRAF5, TRAF6, TRAF7, TRIM10, TRIM11, TRIM13, TRIM17, TRIM2, TRIM21, TRIM22, TRIM23, TRIM24, TRIM25, TRIM26, TRIM28, TRIM3, TRIM31, TRIM32, TRIM33, TRIM35, TRIM36, TRIM37, TRIM38, TRIM39, TRIM4, TRIM40, TRIM41, TRIM42, TRIM43, TRIM45, TRIM46, TRIM47, TRIM48, TRIM49, TRIM5, TRIM50, TRIM52, TRIM54, TRIM55, TRIM56, TRIM58, TRIM59, TRIM6, TRIM60, TRIM61, TRIM63, TRIM68, TRIM69, TRIM7, TRIM8, TRIM9, TSPAN17, TTC3, UBE2L3, UBE4A, UBE4B, UBOX5, UBR2, UBR5, UCHL1, UCHL3, UCHL5, UHRF1, UHRF2, UNKL, USP1, USP10, USP11, USP12, USP13, USP14, USP15, USP16, USP17L2, USP18, USP19, USP2, USP20, USP21, USP22, USP24, USP25, USP26, USP27X, USP28, USP29, USP3, USP30, USP31, USP32, USP33, USP34, USP35, USP36, USP37, USP38, USP39, USP4, USP40, USP42, USP44, USP46, USP47, USP48, USP5, USP50, USP51, USP54, USP6, USP7, USP8, USP9X, USP9Y, USPL1, VCPIP1, VHL, VPS11, VPS41, VPS8, WDR87, WDSUB1, WSB1, WSB2, WWP1, WWP2, XIAP, YOD1, ZMIZ1, ZNF598, ZNRF1, ZNRF2, ZNRF3, ZNRF4, ZRANB1, ZSWIM2
